Source: Rummagene, which extracts columns of genes from supplementary tables. Genes are given as human symbols even where the study used another organism, and not in the table's order.

Genes (1756): LYSMD3, WIPF1, TCF7L2, NUFIP2, NUCLEOLIN, CCDC82, GMDS, AHCTF1, TNRC6B, RALA, SLC2A8, TRMT10A, NPRL2, CHMP4B, CNOT1, WASF2, ZC3H6, DPCD, DVL1, CDK12, SETX, MCCC2, RNF213, RFX7, ITPKC, GOLGA3, TMEM169, DOCK1, FDXR, GNE, PHF13, ZNF385A, RASAL2, IPO8, SUPT7L, LUZP1, MTMR8, E2F3, FOLR3, ZNF804A, TPP1, ZER1, GIT2, TMEM43, DNAJB5, LRP10, CWC22, RARA, PARP10, FOXK2, SPTAN1, ANKRD24, CCNYL1, BUD23, RITA1, LRRFIP1, FTO, AP2B1, SYNJ1, LCT, EIF5B, HORMAD2, SMIM29, EIF2AK4, TGOLN2, SLC2A6, DCAF10, MEF2D, MMP2, ESF1, CLCN5, IPO11, TASOR2, NSD2, KCTD11, FBXO3, PPRC1, CCAR1, RAP1A, RCOR1, SAT1, LCOR, HNRNPUL1, CAMP, XPNPEP3, RNASE4, PLEKHA3, TNKS, SMDT1, MAML3, CBFA2T2, C11orf71, RHBDD3, LMLN, DGKH, DAP, UBE4B, CMTR1, MTX3, MT-ATP8, SMARCC2, ARHGAP11A, TFCP2, CASTOR2, PCDHGB4, ZBTB38, PDE6H, TWNK, CDC16, ARID4B, SMC1B, CNTLN, PBRM1, KCNG1, GLYCTK, CAMSAP1, KIF16B, SPTLC2, SFMBT1, CDK13, ELFN1, NOAZFP, PTCD3, TRIOBP, LATS2, CRTAP, CNPY4, FAM135B, ELMO1, ARHGAP1, ARID1B, DECR2, MEP1B, PRDX5, GPATCH4, SEC24B, AIDA, CLPTM1, SP1, STN1, PSKH1, BCORL1, FOXO3, ELF2, SLC9B1, ULK2, STARD13, MON2, PHF14, DLST, TBC1D20, TRIP4, IL17D, SSH1, NATD1, YY1AP1, KCNC3, FAM13B, SKIL, ZMYND8, ZNF654, SLAIN2, AGPAT4, CIZ1, CAMSAP2, MRTFB, SIGLEC16, TACR1, SORT1, KALRN, PIK3CB, SUB1, AGO4, LRCH3, PRKCA, PTPN12, SLC10A7, ITPRIPL2, ARFRP1, FBXW2, RNF115, MT-ND3, WDFY3, ITGB3BP, BCLAF3, STRN4, DCAF5, TBC1D15, HOOK3, C15orf40, PYCR3, BTBD7, FPGS, SRRM3, ATM, PHKB, TACC3, SERPINC1, ZFYVE26, CUX1, ZNF660, SYT11, ZNF318, SLC25A36, FUZ, XRN1, MT-ND1, SPRED2, RYBP, PHC3, KAT7, NAF1, PIK3CA, PRAG1, ZNF354C, LATS1, TIAL1, PDE4A, PPTC7, ZYG11A, ARHGEF11, TGFB1, SOS1, NUP214, HMGXB3, SIN3A, NOMO1, HPS4, HP1BP3, CNOT6, SERF1A, GUF1, EMILIN2, ZNF821, NGLY1, ZNF800, UCHL5, RC3H1, CIAO3, ZNF470, MELTF, ZNFX1, NFRKB, DYNC1H1, SMC5, OR2A7, GYPE, GRAMD4, MOB3B, YBX3, RB1, BDP1, HM13, PITPNB, OCEL1, ERCC6L2, ACACB, ROM1, DNAJC16, CRYBG3, DCUN1D2, ZC3H10, PTPN18, MACF1, MT-CO1, USP42, MYOF, SMARCD1, VPS13D, ACACA, KDSR, FOCAD, RHEBL1, EDC3, SUPT5H, NFXL1, PYGO2, TCF12, RNF126, GANAB, ABCD1, PSMD12, FAM222B, CHD2, FBXO44, LPP, LONP2, SIRPA, ATG9A, ADAMTS15, SPMIP4, CHD4, PLXDC2, UBTD2, TMEM161A, BMP2K, NFATC3, DAPK1, DNASE2, EPHB6, TP53BP1, PLEKHJ1, CEP290, LRRK1, SETD2, TINCR, KDM4C, CSNK1D, RHOC, ZNF850, SHROOM4, USP32, ZNF81, ZEB2, ZNF264, MYMX, MGRN1, RASGRP2, ACSF2, PIAS2, RBM28, NR1H3, VAMP2, ZMYM2, ICE1, EPB41L3, MYCBP2, SGPL1, RAB22A, TET3, IRAK3, EHBP1, SEC24A, ARHGAP17, SCN8A, HNRNPA3, PRPF38A, ACTR1B, SF3B4, KMT2E, ITPK1, CSNK1G1, SV2B, TUBGCP5, TTLL12, GSK3B, TUT4, MAML2, ILF3, VAV2, ZNF638, KIF13A, FBXO30, ZNF771, ZC3H7A, OTUD4, EDEM3, LPCAT3, CCDC93, SAFB2, VPS13C, MAST2, IRAK4, RAD50, CSDE1, RSF1, TMEM106C, CD163, EPS15L1, VPS39, ERVFRD-1, HDAC11, ZNF460, MT-CO3, HNRNPH3, CETN2, UBR4, DEXI, VTI1A, BRWD1, CEP104, KMT2B, ZNF326, ING1, TMPPE, ANXA11, APOBR, PELI2, ENPP6, SENP2, ZNF213, GGT1, PHKG2, PLOD3, PUM1, CLIP1, KRI1, KHSRP, TMOD2, TOMM20L, ZNF160, TTC3, HSPH1, SCYL1, VDR, OXLD1, HTT, R3HDM2, TRRAP, TYMP, HIVEP1, U2SURP, DCBLD1, TAF3, GBP7, NCKIPSD, PCMTD2, CTNND1, TPR, PTPN11, FKBP5, RAB14, ZNF805, MS4A14, AGL, SMG7, ADISSP, MT-CO2, LMO4, CSGALNACT2, HACD2, PGRMC2, GOLGA1, GSTZ1, SFMBT2, GATAD2A, PDE6G, INO80C, HELZ, SS18L1, CD37, GATAD2B, RBM41, MAP1LC3A, RBAK, PNPLA3, ZFP64, ZNF358, ALDH7A1, GXYLT1, B3GAT3, ACOT2, DNAJC4, JARID2, SLC6A6, MIGA1, ATP6V0C, POM121, MYO6, MEGF9, FCHSD2, HEATR1, MCAT, WDR7, CEP135, WFIKKN1, DET1, ETV6, ZFTA, NNAT, CREBBP, ALDH18A1, GNB1, CNOT4, IDS, ANP32B, ERAP1, VPS13B, TACC1, ATP7A, PROSER1, TMEM42, CNTRL, KDM3A, CSNK2A2, FNDC3B, SMNDC1, LZTFL1, MBTPS2, ELK4, PATL1, BRMS1L, CDK11B, GTF2A1, ANKRD52, DYNC1LI2, USP24, CPEB3, PPA1, ZFP69B, RAPGEF2, EIF3A, MYSM1, SPIN2B, IL27, VPS37C, ZNF7, PLA1A, SELENOI, EPSTI1, DPY19L3, FXYD5, PRPF8, ZNF428, MED1, FAM120C, CERT1, ZNF740, SUFU, PLD1, SMURF1, NOL9, RNF38, GOLPH3L, SACS, ZSCAN22, BAZ2B, MORC2, ZCCHC2, DHX57, ZNF341, HEBP1, ATF7, SMC4, KCNA3, ZBTB7A, SMG1, RBM26, PIKFYVE, SRPX, SLC2A11, RASGRP4, MAGED2, SRR, TLE5, VCL, RALGAPB, SCAMP2, MOB1B, MAL, CYB5A, PCM1, DNM2, JMJD4, LYST, WAS, MLLT10, IPO13, HIF1AN, TAOK1, YY2, SRRM1, TMEM131, WBP11, TULP4, BEND3, ZNF706, ZNF133, ELOVL7, NOM1, KIF13B, STXBP5, ANP32E, NSMCE4A, PRMT5, UTP20, MBD6, RAB13, PPIP5K1, TRIM14, GOLGB1, IL17C, FNIP2, MAP2K3, ALDH1L2, ABL2, AGO1, LPO, RBMS2, BBIP1, CTPS2, COQ4, MED13, INSR, ARFGEF1, VPS13A, NOSIP, USP47, TRIP12, ATXN1, BRD3, NEK9, ZFC3H1, SIRT1, DDX42, RNF111, EFNA3, TRIP11, SNX27, MAPRE2, ZNF585A, HNRNPM, CUL3, PIK3C2A, NSD1, NSDHL, ERCC5, PPP2R5E, LRCH1, CCDC87, NID1, KDM3B, PAG1, ARID2, TIRAP, POM121C, FGD5, FRRS1, SSMEM1, UBR3, PEDS1, FRY, HNRNPA2B1, PBDC1, TAF1, RSRC2, CDK9, MYO9B, SYMPK, SKI, ALPK3, JPH4, ZNF490, ASXL2, CHD9, POLR1A, EVI2B, UQCC6, NKTR, SERPINA9, SLC35B3, EXOC6B, SYNRG, UBXN7, PNN, MT-ND5, PPP3CA, ATG2B, DEPDC7, YIPF7, C3orf62, MYOM1, SINHCAF, SETD1B, CTNNBL1, CCSER2, PARP1, PEAK1, JHY, SON, ASPH, IFNAR2, DEDD2, ZNF417, EPB41L1, BRAT1, CCNK, CWF19L2, CAMTA2, IPO9, ZNF445, PAK2, APBA1, H2AC25, MAP3K4, ANKHD1-EIF4EBP3, TRA2B, ACIN1, PRKCE, BCOR, TRAPPC1, SPINT1, TTPAL, JMJD1C, EEA1, ATXN1L, APAF1, SMC1A, SMARCC1, ANKRD50, MED14, HSPBAP1, ZNF852, CASP2, ARMC7, NIPA1, PPP3CB, RUNX1, STXBP4, TUFT1, ATG16L1, PRKAG2, ZFAND2A, SREK1, C16orf96, RPIA, PTPN23, BSN, TRIM24, ZNF197, NPRL3, PLEKHA8, HES6, CATSPERT, NCOR2, MPHOSPH8, CASP8AP2, XRCC3, FER, UGGT1, PRKCD, CHRNE, VASH1, FRMD4A, GAB1, AOC3, KLHDC8B, PPM1L, KAT6A, TAF15, GTF3C4, PTGES2, CDK5RAP2, HIPK1, PDXK, CTIF, INO80E, PRR14L, H2AJ, SPATA2, CBL, C15orf62, FBXO6, TNKS2, RSBN1, ITPR2, RNF215, FBXO48, ZC3H11A, ZNF25, PCF11, FITM1, QDPR, IGIP, MCM3AP, ATXN2L, DICER1, PDS5A, FAM120B, BIN3, CSNK1G2, RNF216, PDZD11, SART1, FAM228B, USP6NL, ZNF777, TOP2B, AHCYL1, ZMIZ1, PHAF1, ZNF749, RNF217, UBA7, RRAGC, USP34, BAZ2A, SEC63, DRD5, TET2, CCDC6, BRWD3, NAA25, CPEB4, TTC17, TMEM170B, CTAGE15, TLK1, RMI1, IFNAR1, LRMDA, FEZ2, ZNF217, GCHFR, DNAJC2, MT-ND4L, EP400, RNF214, HNRNPUL2, USP13, FN3KRP, STOML1, HMGCR, EIF5A2, ALDH3B1, GOLGA4, C2CD5, FBXO11, HERC3, SOCS5, NFAT5, SUPT6H, ANKRD17, H3-3B, MTCH1, MAP4, BOLA2-SMG1P6, RBM33, RNPS1, PDCD4, RAPGEF1, WFS1, TRAP1, TRIM33, C8orf82, ADAP1, MIDEAS, IMPA2, SIMC1, MPV17, KRIT1, SERAC1, BIRC6, SREK1IP1, ELF4, ADAM15, SAFB, DHX36, PPP1R21, AGO3, HIRA, ACSS2, NUDT3, MBNL3, HNRNPA1, GPATCH8, NUP210, GSTCD, ZNF623, TSLIG3A, MYEOV, MT-ATP6, RNF34, LARP4, KLF7, EDEM2, DIAPH2, L2HGDH, RAB27A, ARL16, TUBGCP2, MARF1, FFAR2, TERF2, FMC1, LARP4B, WDR45B, GAPVD1, TMEM39B, ENDOG, BRPF1, ZC3H13, BOD1L1, SVIL, SPEN, DENND4A, GIPC1, ASCC2, ZFYVE1, RC3H2, ZNF586, TNS1, RANBP9, CTAGE4, MAST3, ADAT1, GPR21, PUSL1, PIP5K1C, TRA2A, LANCL1, HIC2, CAST, DMXL1, DCP1A, GOLGA6L10, ZHX2, ZNF337, C20orf202, MCOLN1, FMR1, PHKA2, FBXL20, SMARCA4, ACTB, KMT5B, CRYZ, PCBP2, CEP295, ZNF292, TRPV5, ZNF664, WWP1, TOP1, DAAM1, HMGXB4, TPGS1, USP7, THADA, CCDC92, OSBP, PSME4, SETD5, IQGAP1, TUT1, RBBP6, FOXJ2, PRRC2C, WRN, BNIP3, EHMT1, APC, SPG11, BRD3OS, WDR5B, TEX261, USP40, MGA, ZNF397, TRAPPC9, ZNF530, NDUFV3, PDIA5, REST, TRIM55, IKZF5, SMIM10, TAOK2, TUBGCP4, DDX46, ZMAT3, UGDH, SHC1, ZKSCAN2, PPP1R26, NEMF, NF1, GCC2, WDR45, PEA15, ASAP1, PUM2, INO80, PCID2, H6PD, TAB3, RNF26, GRIN2D, SPCS2, HDAC1, POLR2H, GALE, ERC1, GPRIN3, DDX19A, R3HDM1, NUP153, REV3L, ENG, NDFIP2, ABCC1, HMOX1, GABPB2, KLC4, PRKDC, PSME2, GALNT7, IL37, CHD8, FAM135A, SLC16A1, PPP4R3A, FAM120A, ABL1, RPS6KB2, ANKRD12, CTNS, CAGE1, ABHD1, KDM6B, TGFBRAP1, EEFSEC, CLIP3, RTF1, SLC26A4, CELF2, UBE3B, SLC25A30, TPGS2, ATF7IP2, SCAF11, INTS11, BRCC3, PPARA, UBALD1, ATAD2B, MNT, CTAGE8, SBF2, IDNK, GLG1, ARHGAP5, BMPR2, COG7, ZNF473, CAB39L, SNX1, YLPM1, SLC16A6, INVS, NDST1, AKR1C2, MGAT5, UBE2K, ACVR1, GAB2, ANKRD11, ARHGEF5, TCAF1, MX2, SELENOW, PGAP6, GNB1L, NAA60, GBGT1, UBE2B, PLXND1, RBM47, PSMA5, RUNDC3A, REEP6, NFIC, FKBP3, CHTF8, WDR4, PANK3, DDI2, ZBTB37, SLF2, USF3, SHOC2, HMBOX1, POU2F1, MTMR9, PALS1, SLMAP, NAPRT, ZNF202, MRPS31, UTP3, PWWP2B, PTPRM, MICOS10, CCDC167, TARDBP, GFOD1, UPF2, STX16, KRABD5, PCBP1, BRI3BP, FOXN3, SIDT2, XRRA1, RBM17, PRR12, WWP2, DOCK7, SLC25A44, ZDHHC14, DTWD1, MAP1LC3B, KIF5B, ACTR2, GFPT1, TBCK, PRRC2B, GET3, RUVBL2, ATF7IP, ABAT, BPTF, CTDNEP1, GNAQ, METTL13, MANBAL, MIEF2, TTF2, POGZ, ANKFY1, VARS1, EMSY, WWC3, HUWE1, ZNF404, NLRX1, UACA, TARBP2, CTDP1, DOCK8, TRAF6, PHIP, GALT, NIN, MLLT1, ARHGAP20, ATP11A, PIGM, CDKN2D, DIP2B, SLC12A6, SCAF4, FMNL3, ERGIC1, COPS6, SKAP2, NHLRC2, SH3PXD2A, ARIH1, PRDM10, NUP188, FEM1C, GALNT15, IGF2R, BLOC1S4, MBLAC1, EPB41L4A, SH3BP5, ZBP1, OXSR1, TTC28, SMARCAL1, PIK3C2B, RPRD2, PDS5B, TNRC6C, NPBWR1, PRCC, USP10, SLC28A3, ATXN2, SFT2D2, ZFTRAF1, EPB41L2, ARHGAP35, ALMS1, NCOA3, PER2, TRMT13, DTNBP1, MAP3K2, C2CD3, USP9X, SLC25A28, TMEM268, ZCWPW1, RIPOR1, PRPF38B, TPRG1L, PORCN, ARFGEF2, HERC1, FGD4, PRRC2A, RFFL, ZNF398, ZNF362, RBM43, PDZD8, NSRP1, SWAP70, NCOA1, CHAMP1, MYO9A, CALCRL, MCU, TCF3, NCOR1, NBPF20, ZNF646, ANKIB1, AFF4, ZNF770, ZNF74, UBE2H, BICRAL, SEC23IP, ZDHHC21, AP3D1, PEX6, SRRM2, HGSNAT, NCOA7, RRS1, CNOT3, MYLIP, MT-ND4, CDK20, KBTBD2, SNX29, MIDN, TEK, TUBGCP3, EEF1AKMT2, EP300, ROCK2, UBR5, ATP11B, BTRC, DOCK5, THOC2, PPP1R35, NIPBL, LRP1, SORBS3, SIRPB2, OSBPL10, FAM193A, FAR1, ZNF585B, CDC42BPB, FLRT2, NOMO2, NAP1L4, USP14, ACOT1, NFATC1, ARID1A, BLOC1S3, AICDA, TAF4, SEM1, UNC13B, S100A11, EID2B, ZNF675, BBS4, TDRKH, GNG11, KMT2C, NCAPD3, FRYL, CCDC62, ZDHHC5, ZNF879, NEFH, MTF1, PARP2, TSC22D2, RILPL1, KIF1B, NAGS, HEATR6, CCDC88A, CHD1L, INO80D, C15orf61, GABPB1, ZZEF1, MKLN1, ACTMAP, FOXP1, ARL10, GEMIN2, QSER1, BRCA2, PRSS35, RAB43, TMIGD3, N4BP1, PITPNA, AP4B1, AMMECR1L, FBXO9, DHX33, RREB1, EIF1, MEGF8, KCTD9, GUK1, RIF1, ZFHX3, TMEM168, SAP130, TXNDC2, C19orf38, RAB7A, COG4, CCP110, MAP4K4, SSC4D, AKAP9, HIPK2, MT-ND2, C1orf198, PCYT1A, JMY, FURIN, KIAA0586, IFT43, NCOA6, JAZF1, TFAP4, XPO7, TANC2, PDLIM5, CEP170, CELF1, NRDC, NUP205, MRE11, PITRM1, TRAM2, RPA1, TRDMT1, HEATR5B, MBTD1, RCOR3, CYBC1, LGALS1, PHF3, EPC2, CTSZ, CORIN, VKORC1L1, DCAF1, TM9SF4, RBSN, KIZ, CACFD1, CLASP1, INTS7, ZBED4, NUBP2, RANBP3, BDH2, RBM7, UPF3B, UBAP2L, POLR2A, ZNHIT2, IRS2, BTN2A1, ZNF554, SMCR8, NUP160, WNK1, S1PR4, PRRT4, BRD4, PABPC1, CD59, ATP13A3, ABHD17A, SMCHD1, XAB2, SCO2, NFX1, TTC7B, DNAJC18, PCDHGA8, ATP5MF-PTCD1, STRN, HNRNPA0, DGLUCY, TMEM263, ASH1L, EMC9, RAPH1, DROSHA, SDHC, SPPL3, PCIF1, RIT1, ANKRD26, CDKL5, RPL28, ROCK1, SOS2, RHOG, MAML1, GSTP1, ZNF407, ZBTB43, TNRC6A, AMER1, BCL2L11, GIGYF2, NEK6, GAR1, G2E3, KIAA0232, CTR9, BHLHE40, STXBP3, ZNF721, SRP68, CTTNBP2NL, SPAG9, ZNF37A, NUMB, SCLT1, MED13L, CDK19, EN2, DES, PABPC3, BLTP1, RBM12B, USP15, COLEC12, GRINA, URM1, SETD1A, UTP4, CXXC5, PRR3, TPD52L1, NPEPPS, ANAPC5, EPDR1, BAZ1B, ERMP1, CORO1C, ERCC6, MPHOSPH9, NUDT11, DIAPH1, HERC2, VPS26A, ZNF347, PTGFRN, TOB2, CYRIA, FASTK, PAAF1, TCF20, ZFHX2, HNRNPU, RNF168, RNF31, NUTM2D, TMED8, DVL3, PPP2R5D, C4orf36, KLF6, PAPOLA, UBAP2, XPNPEP1, CENPX, SBNO1, TSLIG3B, GORASP1, SPSB3, SPSB2, PURA, MOB3A, WDR26, WDR91, SERTAD2, ZFP14, EPHX3, FAF2, SNTB1, ARHGAP21, C2CD2, IREB2, ABHD4, SF3A1, HCFC1, ARAP1, FKBP1A, SRPRA, AREL1, SYNCRIP, KLHL20, FGF7, ZBTB4, PTPA, SLC36A4, GSPT1, ZBTB42, ATOX1, PURB, HECTD1, TCP11L1, SIK1, AP1G1, BMAL1, TRIM15, SUZ12, PIK3R1, TMEM50B, ZNF408, PPP2R5B, IKZF2, NFYA, CPT1A, MDN1, CCDC66, NT5C, RHOQ, USE1, EYA3, TRAPPC10, MSL2, ATF6B, MARK3, PRP4K, OR6N2, TIMP2, PHACTR4, DOT1L, KPNA3, AKAP13, POLR3A, RBM19, MAPK1IP1L, AFG2A, ARID4A, ZCCHC14, ATXN7L1, C2CD2L, ABR, TBL1X, KAT6B, TMEM150B, TCOF1, SLTM, SLC9A1, PTMS, BRD10, SLC25A20, REL, ATIC, C4B, PRKACA, RTL8A, ANKLE1, COG8, ZC3HAV1, PLCG2, ZNF667, KATNB1, FILIP1L, ZNF621, ICE2, UTRN, PIM3, LIG3, MYO1E, PRDM2, IFT20, ZBTB34, TDP1, USP4, AKAP11, CDC73, XPO4, PDK3, WIPF2, NAGLU, TIAM1, PI15, ZNF418, KRAS, CKAP5, RASSF7, ATRN, KMT2A, SMARCA2, FKBP1B, ZBTB10, MADD, ZNF106, SNRNP200, EPG5, CHD6, PEX16, PER3, MCPH1, PLAGL2, SEC31A, H2BC26, CLOCK, USP48, DDX6, FIZ1, ARK2N, DUSP18, PMM1, HNRNPD, TMCC1, ZNHIT6, PPM1D, XPO1, TP53BP2, DST, DLG1, RAB24, SUGT1, IQSEC1, CHERP, BRAF, MTCL2, ARHGAP26, CYB5R3, SATB2, NRDE2, TTC5, PPP3R1, ATRX, LOC102723996, EIF2AK2, G6PD, ZNF236, DNMT3A, SNPH, RPS6KA3, HSD11B1L, FRS2, ZFAND3, RNPEPL1, TTBK2, KPNA1, UBQLN2, NBAS, SCAND1, MT-CYB, DPP8, FUBP1, CPEB2, PLCD1, LFNG, ZNF592, MAGEH1, TNRC18, LNPEP, STX7, FAM3A, HMGN5, PAXIP1, CRTC3, PFKFB1, CLTC, PDE4DIP, FAM174A, NAA35, LRRFIP2, ANKH, ZC3H18, AKIRIN2, UBR2, GOLGA2, RASA1, ECPAS, MIIP, DNAL4, KMT2D, SLC26A2, ETV3, CABLES2, RBM25, MTMR3, RPAP2, VAPB, USP27X, KAZN, ZKSCAN7, PPP2R2A, ATP9B, DLGAP4, LARP1, CLEC16A, RRBP1, ZNF609, FYCO1, STAU1, PABIR2, MYH9, PDZK1, HK2, UBN2, USP31, RPTOR, C19orf47, TIFA, TMEM214, ZKSCAN8, ZKSCAN1, ARHGAP31, CCDC47, PPP6R1, PCNT, GPAA1, CREB3L2, TUT7, TLR5, ELF1, ADNP, C18orf54, ZBED3, TMEM237, GGNBP2, AFF1, ZFP28, B9D2, BAD, SRM, IL17RA, GNL3L, PARP4, RAB5B, PANX1, RAD54L2, MN1, GLTPD2, TSHZ1, ZNF611, INSIG2, PEX26, PKD1L1, PDPK1, TTC39B, HECTD4
Column: NIHMS1693697-supplement-3.xlsx-yellow_module-AAK1
Caption: WGCNA identified 9 correlated gene modules from our BAL transcriptional data (Figure 4B; **Table S4**)

Genes (433): ATOX1, STAT1, PRKX, CTDSP2, CYLD, MMRN1, CCDC7, KCNQ5, EVA1B, PALD1, WNT9B, ASB9, IL7, RGPD1, ZNF101, HIF1A, COXFA4L2, KPNA5, H1-3, TTC24, SKAP1, ATP8A1, SLAMF9, PTPN22, TNFRSF1B, ALPK2, LHFPL6, INPP5D, HLA-B, LGALS12, VAMP5, NFKB1, C1R, CPLX1, GCSAML, ICAM1, SKA2, ANKRD55, SLC4A7, SIAH2, GRIN3A, FSD1, MAP2K6, ZC3H12B, GPR31, FCRL5, C2, UNC13A, MYLIP, ASGR2, TNFSF9, CXCR5, TGFA, DTX1, CASS4, TVP23A, KLRG1, APOL3, TLR2, CPVL, SNAP47, ITLN1, BATF2, MTRFR, TSPAN4, EPOP, CADM1, CLMP, TCL1A, BTN3A1, FPR3, GPR33, PTGIR, BTN3A3, PLA2G2D, IL21, RNF19A, CADM3, PLPP1, GASK1B, GP1BA, SIGLEC10, ITPR1, TRIM47, SIGLEC8, CDR2, EPB41, NCCRP1, ANKRD44, PTGDR2, ASB12, P2RY6, HOXC4, ICAM3, NINJ1, SLC36A2, PDE4B, SEPTIN6, MYL6B, ADD3, ZNF208, H1-2, NAAA, C1QC, TTYH2, FAM124B, ZNF48, ATG16L1, ARHGAP15, BLK, SMARCD3, C12orf57, IL10, PTP4A3, MITD1, LILRA4, SEMA3G, MAP3K3, CXorf65, PNRC1, GTPBP8, MRO, ABI3, IMPG2, SARDH, RPGRIP1, RARRES1, CHI3L1, ARHGEF3, ATF5, MAP4K1, ACOD1, IL26, PXDC1, PLA2G2C, CCR9, TRH, RCAN3, FFAR3, NECTIN2, APOBEC3A, TMSB15B, FGD3, RBP1, MLLT3, TRAF2, BMX, KRT81, ZFYVE28, ENPP2, CLC, GPR27, SH3KBP1, SLF1, RNF19B, TNFAIP8, FCRL4, MMP14, SMPDL3B, IFI27, NES, AIFM2, TKTL1, CA10, GPR141, ARHGAP12, SLAMF8, REM2, GKN2, IL15RA, MZT2A, IFITM3, SYNPO2, MXD4, MACROH2A2, TNFRSF11B, CHST2, SERPINH1, MPP7, RNF145, HEATR9, PI16, SEMA4D, IRGM, CD1C, SESN3, SCN11A, SLC30A4, IL2RA, CALHM6, SMO, NHERF1, NIBAN3, NMT2, IL22RA2, CACNA2D3, GPR146, GAREM2, BEND6, RCSD1, MAGED2, CD72, CCL20, FLT4, UNC45B, TENM1, DNAJB1, ADAMTS10, APBA3, GBP1, FRMD4B, HLA-DPB1, HMSD, MTO1, TMEM37, TRIM10, PLD4, MAP3K7CL, PHETA2, H2BC26, CNR1, CD1A, MMP12, TRIM46, COL5A3, HLA-F, ZBTB46, ALDH18A1, ANG, NPFFR1, MDK, LYZ, TARS3, KIF17, GDF7, SVIP, KCNN1, ACHE, ZNF239, SMIM29, GPR155, SYT11, C12orf42, ATF7IP2, XKR8, CD1E, TMEM132E, TNFSF18, CR2, SLC25A15, NR1H3, MCUB, PIK3CD, PPP1R14A, INSYN2A, MCOLN2, CEACAM4, FRMD3, BLNK, SLC16A1, KCNJ10, HLA-C, SLC46A1, ABTB2, CERK, KIAA0040, ARHGAP9, ART3, DGKE, PAXX, DIPK1A, H2AC15, CHRNA3, CD84, IFITM2, ABCB4, JCAD, RELL1, RASSF4, TOE1, AKTIP, TNIP1, AIM2, TMEM116, ATP8B4, CXCL8, PBXIP1, PIPOX, CYP3A7, MAMSTR, USP44, GPR84, IER2, IGLON5, CBR3, ZFAND4, GBP4, CUX2, TRPC3, SCG3, APOBEC3F, CYSLTR2, MVB12B, TSTD1, SEMA3D, SMPDL3A, SERPINE3, CMTM3, ZCCHC18, RGS14, MATN3, TIE1, C3, CTSK, LRRC32, IL13, TMEM130, TBKBP1, PADI4, ZNF80, COXFA4L3, PFKFB3, RAB30, RNF157, CALCR, ANKRD22, TES, PAOX, FFAR2, DENND2B, CHAC1, CTNND2, PLTP, SSTR2, TRIM59, KCNMB4, KDM8, ASCL2, MAP1LC3C, KLRF1, SDS, ARAP2, FXYD2, NME8, CLEC17A, FCRLA, RGS13, MAGEE1, IGFLR1, C4B, SLC7A5, PEX11G, STN1, ANK1, HLA-DPA1, KANK3, SPON1, USP20, H3C11, DYRK2, IDH2, CHRNA1, FYB1, SBK1, CCL8, PPM1J, CCL23, ESPNL, ADAMTS4, RIN1, PTGIS, RFTN1, C3orf18, VTN, DUSP16, CHN1, RNF125, GPR150, IL10RA, HSD11B1, PSMB9, POU3F1, P3H2, IL31RA, MFAP5, DHRS13, KLRC2, PGBD5, S1PR2, INSL3, KRT36, CDHR1, GIMAP6, HPCAL4, H1-4, PYGO2, BTG1, GPX3, TCEA3, STAT5B, CD1B, SLC41A2, ITGA4, HDAC9, DPPA4, MEI1, NUP210L, PACSIN1, SENP7, LHFPL2, GPR82, NIBAN1, IRAG2, APOBEC3C, LGALS2, FOLR2, ETV7, NFAM1, CCN3, FAM20A, CCL3, TMEM198, CD8B2, PSTPIP2, GRK5, CCDC28B, SV2C, TRO, FAM131B, ADAMDEC1, LDB3, MMP17, IL16
Column: NIHMS1693697-supplement-4.xlsx-Gene_Module_1-ABCA1
Caption: and 40 negative correlations among 24 cell populations and 26 gene modules (Figure 5A; **Table S5**)

Genes (538): CHCHD10, HSP90AA1, ZSCAN29, SENP2, STAM, ARSB, TEX2, DENND4C, FAIM2, TBC1D1, ELL2, SACM1L, PIAS1, MORF4L1, LIX1L, MAP4K5, DDX31, KLF9, VAMP4, SNX30, KICS2, MED23, MACROH2A1, LDHAL6B, STXBP3, LRRC58, MRPS2, HPS4, PEX26, ALG3, HHEX, EML4, PDCL3, MAP3K1, FAR1, MPND, RAB11FIP2, HACD2, LAS1L, PANK3, TBL1XR1, HSD17B14, PDE3B, CPOX, DAPK1, HDLBP, RFWD3, SLCO2B1, WAC, PPP1R18, NUDC, NUS1, VEGFB, WASHC2C, OTULIN, SLC35D1, FAM149B1, GNG5, SENP1, TIPARP, FBXL17, CTBP2, ANKS1A, DTX3L, GRK3, AGFG1, TOP2B, TRIM44, U2SURP, RAP1A, THRAP3, RAD17, ZNF518A, SECISBP2L, PCNX1, CNTLN, KCTD10, ZNF443, RB1, TTC7B, BYSL, GID4, ARNT, SLC38A2, ACVR1B, TAF2, CXCL16, SETDB1, QKI, CCNB3, CLRN3, PRCC, GSK3A, CLASP2, ZBTB6, G2E3, CD22, MAPK9, VAV3, HPRT1, ACTB, COL6A1, LSM14A, BLMH, BCKDK, FTH1, LRRFIP2, ADIPOR2, FUBP3, SF3B2, CDC50A, ZNF397, XPOT, MEI4, DHX57, TP53, PDK3, PHF20, ZNF320, MTMR2, C1orf198, FNDC3A, GNPTAB, RAD23B, TBC1D5, NLRX1, INTS6, TMOD3, UTP25, ACSS2, CCNI, HIRIP3, TMEM245, ZCCHC4, RTN3, ZNF763, THOC1, CIRSR, ITPK1, NRROS, SSPN, MED28, PPP4R3B, ATF6, CITED2, LMBR1, B3GALT1, PHACTR1, FBP1, NXPE3, ACAA1, MAPK1, EIF4EBP3, SLK, SLC25A6, SFMBT1, ASPH, WDR44, SLC35E1, ECH1, HDHD2, CAPZB, NRP1, UBR1, MIA3, ZNF501, SMAD2, HNRNPR, SRR, MDM2, TRAPPC11, ZNF644, FCGR2A, FAM168A, TM9SF4, UBXN2B, NUP210, SUCO, SDCBP, B4GALT1, JAK1, ZNF438, RAB5A, ZSWIM1, GMPS, LAPTM5, NAT10, FNIP1, PLA2G15, ZNF835, PRKCA, ZFYVE16, PDCD11, SAV1, HECA, RGS12, MYD88, P2RY1, DOCK11, VTI1A, SHC1, VCPIP1, TMEM236, H6PD, MBNL1, P2RX1, PABPC4, SUPT16H, LASP1, DOCK2, HS2ST1, GOLGA1, ATP6V0D2, MAN2B2, YY1, LIMS1, OVCH1, CYB5R3, ANGPT4, NAA15, TRAK2, ZNF610, ITPKB, GPR107, POTEE, MTMR12, PTGES3, CRIM1, PDLIM5, MAN1A2, SNAP29, RBPJ, UBQLN4, AHR, VPS26B, ITPRIP, SLC44A2, ELAVL1, MTR, SEPHS2, ZNF234, AKT3, ANAPC1, EFL1, PPP1R9B, PXK, MRC1, SGK3, PUS7L, XRCC1, TMEM127, RAB1A, SOCS4, DDX19A, VIRMA, ALOX5, COL6A2, SH3BGRL3, XPO5, PTGR3, RIT1, CHTF8, NUP62, SASH1, PGAP6, PSMC5, WFIKKN2, KDELR1, PARP16, RALA, FILIP1L, CSTB, AP5B1, ALDH6A1, GNAS, PTGR1, TMEM161B, ZCCHC8, ACLY, SENP6, SP100, SDCCAG8, PRKD3, CBX7, MAP3K5, DLC1, KBTBD2, SFMBT2, SLC31A1, PPWD1, PREP, CYFIP1, RAB3GAP2, ASH2L, ATG14, ANO6, RHOG, EPB41L3, SSX2IP, TRAM2, VWA8, ZNF510, INTS4, CTSZ, HUS1, GPATCH11, TRIM8, C1orf162, USP30, TECR, EXOC2, ZBTB24, RHOBTB1, EIF3J, SPN, CWC25, RIC8B, CAPN7, COX10, RFC1, EIF4ENIF1, AGPAT1, SRPRA, GPATCH1, CTR9, CPPED1, SIDT2, SEL1L3, HEATR5A, HSPA1L, CTDSPL2, PSMF1, AGPS, GNB1, HSP90B1, CLPX, PBX3, CCNJ, SIGMAR1, RRS1, CEP63, LIMK1, MKRN1, ERP44, QRICH1, CD44, TTF1, BMS1, MYO1F, HERC3, JAKMIP2, FOXO4, RAD23A, GABPB2, TMEM69, CGGBP1, ATP5PF, ZNF280B, SPG11, YWHAG, DHTKD1, ZFP1, RIPK1, YTHDC1, SPOPL, RBM15B, RRP1B, NCOA7, PRKCSH, OSGIN2, HSPA5, USP12, CEP350, CEP120, CWF19L2, CTNNBL1, NSDHL, THUMPD1, ATIC, RNF168, RMND5A, ULK2, DHX8, KLHL24, ACER3, DAB2, NOP14, ARRB2, KCNA3, NUP155, OARD1, POLR2D, MAPKAPK2, BICD2, DYM, SLC9A6, POLA1, FKBP15, NUP98, CYGB, PPM1B, ABHD2, CYP4V2, PARP14, STAG1, ELOVL5, ZNF689, PDXDC1, CREB1, SLC28A3, PALB2, ARV1, TDRD9, SLC44A1, TOPBP1, LTN1, TWNK, LCORL, DIS3L, NVL, YTHDF1, CDCP1, NCOA5, LGALS9, CLN6, PPP1R12A, AVL9, FGD5, DYRK1A, PIK3R4, RAD21, MTMR10, GFPT1, KCTD6, KPNA4, TAOK3, HACE1, EIF4EBP2, TBCK, EFCAB14, POLR3B, AKAP1, ING2, ZNF473, KLF3, USPL1, ALCAM, NUDT9, GM2A, METTL16, OGFRL1, CS, CLIP2, GOLIM4, TMEM97, BLOC1S3, ALG10, ZNF624, TAX1BP1, DCAF7, SLX4IP, FXN, TLCD2, RNF169, WBP4, ARHGAP6, C14orf93, PDE8A, PTP4A1, SIK2, EGR2, ZMYM4, DDX1, EPAS1, SMC3, NEFH, XIAP, USP37, RBL1, SMIM8, ZC3H14, RPS6KB1, CEP250, MITF, NCSTN, TRIM38, TGFBR2, PRKAR2A, SH2B2, ACSL3, PABIR1, SMC2, ZNF836, GDAP2, GSPT1, FNDC10, DCLRE1B, MIGA1, FAT3, SNX13, CRYBG1, BAZ1A, MPRIP, TAF7, DLST, DLEU7, TESK2, SELENOI, CD81, AP3D1, DENND6A, CERS6, PCNP, PRPF6, SLC66A1, SLC49A4, PTAFR, ANP32A, BRI3BP, LRRC28, COLEC12, ARAF, TRAP1, TMED10, GDF15, LIN54, BLTP2, SOAT1, TP53I11, SAMD8, BHLHE41, PRKAG2, DHX38, AGPAT3, RPRD1B, CREBRF, TASOR, CD4
Column: NIHMS1693697-supplement-4.xlsx-Gene_Module_2-AASDH
Caption: and 40 negative correlations among 24 cell populations and 26 gene modules (Figure 5A; **Table S5**)

Genes (872): RABGGTB, ZBTB41, COL26A1, TRMT61B, INPP5F, PRPS2, THAP2, SLC35B4, PTCRA, CCDC102B, ALPK1, ITGB1, FTL, PLA2G12A, DHRSX, LSM12, SMARCB1, LSM14B, SLC26A7, TRIM39, NPL, DDX59, MRPL42, TLR8, MTM1, RNF138, NMI, FDX1, RFT1, FAM216A, EIF2AK3, ZNG1A, RBM27, METTL8, B4GALT3, DDX60, PEX39, SH2D4B, CD1D, STON2, ITGA11, SLC18A1, MBLAC2, HOXA1, RILP, GSR, KRT12, LSAMP, ZNF57, RPS15, LRRC8D, RPS6KA4, CHDH, SOWAHC, RAD9B, DPYD, MARCHF1, KIF1C, DENND1B, ARHGAP25, HARBI1, FNDC5, ATF4, SFT2D3, RBM45, IL6ST, BKGD, ECHDC3, RNF2, ST3GAL6, FTSJ3, PLEKHO2, FAM3C, SEPTIN10, ACSS1, NT5DC1, C5orf24, H2AZ2, XPC, ZNF121, ZNF225, DAZAP2, ZNF136, TXLNG, PIK3AP1, PHF11, IPMK, GAS2L3, TMEM135, NPC2, KLHL10, NLRP2, KIFAP3, PIGC, FAM185A, CFAP97, GPR65, RAD18, TDP2, BIRC7, TM7SF3, ZBTB2, PLA2G7, FBXW7, ME2, ALG9, FBXL4, DMAC2L, THOC5, ARSD, ZNF569, BCDIN3D, VSIG10, MTMR1, TANK, HACD4, NUP50, DNAJC15, SKIC3, HOXA5, FAM217B, APOC1, TMEM72, HAUS3, H2AC6, BOLA1, NUPR1, CTNNBIP1, LIPA, ZNF350, PITPNC1, NBDY, SMARCD2, ITGB2, DNAJC24, HESX1, TRPM7, MANEA, PUS10, TMBIM4, AGTPBP1, PRCP, WDR53, THTPA, SMAD5, LDAH, FLI1, DENND2D, KATNBL1, BABAM2, PANK2, OLFM1, TERF1, APOL6, RAP2B, ID2, NLN, ZNF658, PISD, YIPF4, LHPP, GRPEL2, ZNF441, ORAI3, UBE2J1, CKM, ATG7, PIM1, C5orf22, CHPT1, PLB1, TLR1, MCRIP2, ZNF813, ZNF557, SLC2A5, RHNO1, DDIT3, TRAF7, MBP, CCRL2, RASSF8, TYROBP, ZDHHC17, IFNGR2, PPP1CC, TMEM123, LNP1, MOB4, DCAF17, RASSF3, ZNF354A, WDR11, RIGI, SAT2, GLS, FANCF, RAB33B, PPIL3, RCHY1, LPAR6, GOPC, SLC6A7, TMEM109, LZTS2, C1GALT1, ANKRD42, ZNF468, PCSK1, PLEKHA2, ASCC3, TRIM65, RTP4, PFKFB4, POC5, NDUFS8, SLC46A2, ZSCAN2, ZNF17, TMF1, SYT10, IMMP1L, CEBPA, MYC, RB1CC1, ATG12, ZNF134, OXA1L, VEZF1, CDPF1, PKD2, ATP23, ZNF845, HSD17B12, RCN1, AP4E1, ERI2, ASCC1, SP140, TMEM186, GNS, GIMAP1, ZNF780B, NAA30, ANKRD49, NANP, ARHGAP18, TTL, RUNDC1, METTL18, TACR2, TMEM91, SLC38A9, PNMA8B, METTL15, EHHADH, CYP19A1, S100A5, ACER2, ZNF724, OAZ2, ZNF639, FAM8A1, B3GLCT, TNIK, TSPYL5, MIB1, POLR2J, RBL2, DACT1, CD274, CHMP2A, PRDM4, DBF4, NOP58, RFESD, ZNF568, PTEN, RIMBP3, DNAJC6, ARRDC4, ZNF691, NCOA4, KRABD4, GSN, AP3B1, LY75-CD302, COPZ1, ZNF786, BBC3, TAF4B, CLEC12A, SAP30L, CAPN11, TIMM10B, QRFP, PCCA, ATE1, ROM1, RRP1, EEF1AKMT3, FEM1B, MTERF1, CR1, FAHD2A, CEBPB, CDKAL1, SIGLEC9, MFSD2A, APBB2, EIF1B, TMSB15A, SENP8, TUBD1, TLCD4, MYB, ARHGEF28, B3GNT2, BAX, SIGLEC7, LAMP5, CDIP1, LRRC57, HLA-DRB1, RSAD2, TMEM140, MED4, ZDHHC9, WDR70, OPN3, IGF2BP3, TDO2, HEXA, GOT2, FBH1, TUBE1, NTRK3, CHST7, MME, RDH12, AK3, ZNF484, SPATA20, H4C6, MANSC4, GATM, MBD4, PSPH, SMIM10L1, FCRLB, ZNF697, THAP6, RAB39A, UGCG, PAPOLG, MPEG1, LBR, FZD7, ZFX, TMEM62, MTF2, SERPINF2, PIN4, ARL5A, OSBPL8, C6orf62, PRIM1, ZNF322, SPATA12, GORAB, APLF, HERC4, NUP85, NPAT, HMG20A, H4C5, DUSP11, RHBDD1, OTOA, EIF2B5, PCGF5, ZSCAN26, ETFRF1, RSPRY1, CEBPZOS, ARMC10, CDK8, RETREG1, SAMD13, FAM151B, WARS2, SHMT2, SC5D, ZNF14, HVCN1, SMG5, ZNF581, PROX2, MTMR4, IL1B, WDSUB1, PAPSS2, ZBTB33, ZNF549, RNF135, STAT5A, ALDH5A1, PRKCI, LDLRAP1, RSBN1L, ATP10D, ZMYM5, ST3GAL5, EHMT2, ZCCHC24, LIN52, SYPL1, VEZT, LIN7A, FBL, UQCRHL, MACC1, RNASEH2B, PTDSS2, RPL17, ATF1, HOMEZ, RNF141, STON1, PNPLA4, ATP11C, HFE, ZMYM1, SPATS2L, TRAFD1, KIAA1586, MSRA, HSF5, UQCC1, STX5, CDK2AP1, LGALSL, ABHD3, TRPC5OS, DHRS4L2, NTAN1, TBC1D2, MMAA, BCS1L, PIGA, FAM241A, ALDH1A1, ZNF701, QTMAN, TMEM106B, DTWD2, WDR48, SMIM19, MYL11, UGP2, ARPIN, HLA-DMB, LTB4R, ZNF525, FCGR3A, FUT4, ALOX15B, ANGEL2, STRADB, HERC5, ZNF772, CNOT2, ASPA, DENND10, SLC38A6, GTPBP10, PRL, DCLRE1C, ZNF765, PACSIN2, PAICS, SLC30A1, SNRK, RCBTB2, HOXB2, APIP, PDYN, HDIP1, MFGE8, ZNG1B, UNC80, PRKAR2B, CBLL1, MRAS, TBP, LARS2, BCKDHB, PYGL, ZNF567, NARS2, SLC37A2, LARP7, MRPL10, TIFA, FAM161B, NFKBIL1, ESCO1, KLHL11, CPQ, ZNF699, MBOAT1, UBE2D4, HSD17B4, ZNF317, ZGLP1, ELAC1, ZNF674, MSH3, PRPSAP1, FBXO22, TVP23B, DHX32, AKAP10, TRIM69, LEO1, ZNF829, POLR3G, RHOBTB2, L3MBTL3, ADI1, ZNF141, CPNE8, DELE1, RWDD4, CMAS, PPIF, ZNF529, WBP2, GNGT2, SMIM3, WDR20, WWTR1, NAIF1, GIMAP4, DHRS4, XIRP2, LAMP1, ICOS, TENT5A, C2orf76, YEATS4, ZNF180, ACP5, CHSY1, IAH1, SLC33A1, ZNF582, BIN2, SLC30A7, HORMAD2, PDP1, TWF1, NUP43, ZCCHC7, HPS3, KCTD12, RAF1, SUPT3H, ZNF780A, CCDC85B, TIMM8A, EOGT, SLC17A5, ERMAP, TREM2, S100Z, CASP5, FCN1, TENT2, EDA2R, RECK, NOA1, TMEM39A, FFAR4, CCDC91, SNRPA, HERC6, ARL5B, HCST, LIPT1, VSTM4, TCEAL3, TRIM4, FAM107B, ALDH1A2, PLPP3, SVBP, TADA2B, GLUD2, ZNF232, RAP2A, PPM1A, ADAP2, UBA5, ZNF148, YPEL2, UVRAG, IPO5, FGGY, IGFBP6, ZNF830, ZNF189, ZNF761, MEDAG, SEPSECS, TMEM158, DUSP3, PLPP6, PGPEP1, MIP, TLR7, RGS10, CDKN1A, IRF2, MTNAP1, TXNDC5, ZNF461, YAE1, ZKSCAN5, PTPN2, NMNAT3, PAM, GPRC5B, MBIP, GALR2, ZNF614, IL13RA1, FGFR1OP2, TUT1, ALG10B, IFI44, FBN1, SETDB2, TAF1B, TGFBR1, PLEKHF2, LIPT2, UBXN2A, SPRED1, AKR1B1, AMBRA1, NUFIP1, CADPS2, CD9, SLC1A3, TREX1, HLA-DMA, AEN, MAPDA, ZNF563, CCDC77, MICA, MORC4, DDX19B, GPR34, ETFBKMT, OLAH, MICB, MCM9, NIPAL1, MILR1, FUCA1, LRRC25, CIRBP, PHC2, DLX4, RBBP4, B3GALNT2, LYRM9, SPIN1, TMLHE, VPS8, RIN2, FBXO10, PRKACB, HPR, NMRK1, RNMT, BNIP3L, SAMD9, NUDT12, H3-5, GPALPP1, PPP1R2B, NMNAT1, TRIM55, CIDEB, CMPK2, ADIPOR1, CTSG, ZNF267, ZNF268, HILPDA, RSPO3, IFI6, ADAM9, CLIP4, TMEM144, MED6, ASRGL1, FKTN, FAXDC2, SP4, ZNF442, INTS2, NRBF2, TRAPPC2, FOXN2, RPS6KC1, GAPT, SF3B3, ATP6AP1, MIER1, RIMBP3B, HEMK2, NEDD1, BBIP1, FGR, NR1D2, SLC35D2, NLE1, ITGAE, IL1RN, CREG2, FOLR1, ARF6, PGBD2, TIGD2, MINDY2, KL, ZNF485, UBE2Q2, OVOL1, MRPS6, LYNX1, MED21, PEBP4, DDB2, TAF8, MSANTD3, CORO1B, TASL, FNBP1, TRIM27, ITGAL, STS, SSR1, PIGP, CCDC174, CCDC63, ZNF680, POLR3C, NME6, ZNF41, ZNF766, TDG, ABRAXAS1, PTER, EGFL7, DCLRE1A, SEPTIN4, HNRNPC, ACBD6, TMEM52B, COA7, DPY19L1, CCDC112, ZBTB3, PRSS21, MYOZ1, COG6, ZNF92, CEP192, DCP1B, PREPL, CAMK1G, SRP72, TMEM86A, FGFRL1, KIAA0930, ADK, TAPT1, PDHA1, TATDN3, MGAT4A, DPY19L4, SF3B1, DUS2, STK4, ZNF140, RAB42, ZNF649, ACSL1, HABP4, SHB, ADORA2B, FAM78A, SGTB, MTPAP, SLC7A6OS, MACO1, BEX3, ZNF286A, TRAPPC6B, MEP1A, CD2AP, RNF130, TMEM107, AXIN1, FAM110B, ZNF616, INTS13, METTL21A, TNFSF12, FAIM, AOX1, ARHGEF2, MMUT, ZNF426, HLA-DRA, ZNF619, IFI16, PUS3, TDRD3, ETAA1, CYBB, AP4S1, H2AC20, RNF167, CNGA1, TCEAL9, CYP20A1, PEX12, HSBP1L1, TMEM220, CPSF6, SMAD7, COQ8A, SOWAHD, ADAMTS6, IDH1, KBTBD8, CALD1, CD101, BSCL2, KCNE3, TCEANC, SNX18, ZRANB2, BMPR1A, CHI3L2, METTL9, LPO, SLC47A1, VNN2, FLT1, GATAD1, NUDT16, MIS18BP1, SRSF4, RNF146, TNFSF13B
Column: NIHMS1693697-supplement-4.xlsx-Gene_Module_3-ABHD12
Caption: and 40 negative correlations among 24 cell populations and 26 gene modules (Figure 5A; **Table S5**)

Paper: PMC8133874 (part 2 of 6)
